Paper: PMC9931534
Source: Rummagene, which extracts columns of genes from supplementary tables. Genes are given as human symbols even where the study used another organism, and not in the table's order.

Column: BCO2-4-156-s001.xlsx-sTable_1-Unnamed_11
Caption: using the robust SKAT‐O (Table 3). Based on aggregated P/LP mutations (Supporting information, Table **S1**)  Table S1. P/LP mutations in the nine reported bladder cancer‐risk‐associated genes Table S2. Variant‐based analysis for reported genes in the UKB (Whites) Table S3. Association of mutation carrier status and age at bladder cancer diagnosis in the UKB (Whites) Table S4. Pathogenic mutations of 9 candidate genes in the UKB bladder cancer cases (Whites)  Click here for additional data file
Genes (9): ATM, BRCA2, CHEK2, ERCC1, MLH1, MSH2, MSH6, MUTYH, TGFB1

Column: BCO2-4-156-s001.xlsx-sTable_2-sTable_2_Variant-based_analysis_for_reported_genes_in_the_UKB_Whites
Genes (7): ATM, BRCA2, CHEK2, MLH1, MSH2, MSH6, MUTYH

Column: BCO2-4-156-s001.xlsx-sTable_3-sTable_3_Association_of_mutation_carrier_status_and_age_at_bladder_cancer_diagnosis_in_the_UKB_Whites; BCO2-4-156-s001.xlsx-sTable_4-sTable_4_Pathogenic_mutations_of_9_candidate_genes_in_the_UKB_bladder_cancer_cases_Whites
Genes (9): ATM, BRCA2, CHEK2, ERCC5, MLH1, MSH2, MSH6, MUTYH, TGFB1
